Paper: PMC8409407
Gene lists read by software from the paper's tables and supplementary files (Rummagene). Names were converted to human gene symbols, whatever the organism studied; row order is not kept.

Column: CAS-112-3520-s009.docx-0-Geneb
Caption: found that the ratio of OXTR was the highest in the CCLE datasets (Table **S1**)  Table S1  Click here for additional data file
Genes (30): C1S CAVIN1 CCDC80 CCL2 COL4A1 CPA4 CRIM1 CYBRD1 DKK3 DRAM1 EFEMP1 EFEMP2 FGF2 FLNC FSTL1 FSTL3 GAS6 GPRC5B HEG1 LOXL2 MATN2 MYL9 OXTR PAPSS2 SERPINE1 SPARC TAGLN THBS2 TPM2 UCHL1
